Source: Rummagene, which extracts columns of genes from supplementary tables. Genes are given as human symbols even where the study used another organism, and not in the table's order.

Genes (8): CD28, CD58, ITGA5, B3GAT1, ITGB2, SELL, ITGB1, FAS
Column: 96-1846.nxml--Unnamed_0

Paper: PMC2199103
